Gene lists read by software from the paper's tables and supplementary files (Rummagene). Names were converted to human gene symbols, whatever the organism studied; row order is not kept.

Genes (467): AASS, ABCD3, ACACA, ACAD9, ACLY, ACSL3, ACTC1, ACTG1, ACTN1, ACTN4, ACTR1A, AGL, AGPS, AHCYL2, AIMP1, AKAP8L, ALB, ALCAM, ALDH18A1, ALDH1B1, ALDH2, ALDH3A2, ALDH9A1, ANKRD28, ANKRD50, AP2A1, AP2A2, AP2B1, AP3M1, APEH, API5, ARCN1, ARF4, ARFGEF1, ARHGAP29, ATL1, ATL3, ATP2A2, ATP2C1, ATP5F1A, ATP5F1B, ATP6V1A, ATP6V1B2, ATP6V1H, ATXN10, BAG6, BICD2, BUB1B, BZW2, CAD, CALM1, CAMK2D, CAMK2G, CAND1, CANX, CASK, CAVIN1, CCDC47, CCT2, CCT3, CCT4, CCT5, CCT6A, CCT7, CCT8, CD44, CDC23, CDC42BPA, CDC42BPB, CIT, CKAP4, CKAP5, CLASP1, CLCC1, CLTC, CNOT1, COPA, COPB1, COPB2, COPG1, COPS2, CPNE3, CPT1A, CRTAP, CSE1L, CTNNA1, CTNNB1, CTNND1, CTPS1, CTPS2, CUL1, CUL4B, CYFIP1, DARS1, DCTN1, DCTN2, DDB1, DDX19A, DDX39A, DDX3X, DDX5, DHCR24, DHCR7, DHX15, DHX16, DHX32, DHX9, DLD, DLG1, DNAAF5, DNAJC13, DNAJC7, DNM1L, DNM2, DNMBP, DOCK7, DPYSL3, DST, DYNC1H1, DYNC1LI1, DYNC1LI2, ECH1, ECPAS, EDC4, EEF1D, EEF1G, EEF2, EFTUD2, EHD1, EHD4, EIF2AK4, EIF2B1, EIF2B3, EIF3A, EIF3B, EIF3D, EIF3E, EIF3F, EIF3I, EIF3L, EIF4A1, EIF4G1, EIF4G2, EIF5B, ELP1, ELP3, ENO1, EPRS1, ESYT1, ESYT2, ETF1, EXOC4, FAM120A, FASN, FASTKD4, FDFT1, FKBP8, FLNA, FRYL, FXR1, FYCO1, G6PD, GANAB, GAPVD1, GART, GBE1, GBF1, GCN1, GEMIN5, GFAP, GFPT1, GFPT2, GOLGA2, GOLGA3, GPD2, GPS1, GRIPAP1, HADHA, HAT1, HDAC6, HLA-A, HNRNPF, HNRNPH1, HNRNPK, HNRNPL, HNRNPM, HNRNPU, HNRNPUL1, HOOK3, HPCAL1, HSD17B10, HSD17B4, HSP90AA1, HSP90AB1, HSP90B1, HSPA1A, HSPA5, HSPA8, HSPD1, HTT, HUWE1, IARS1, IFIT3, IGF2R, IKBKB, IKBKG, IMMT, IMPDH2, INF2, IPO4, IPO5, IPO7, IPO8, IPO9, IQGAP1, ITGB1, KARS1, KEAP1, KHSRP, KIF11, KIF5B, KLC4, KNTC1, KPNA2, KPNA4, KPNB1, KRT1, KRT10, KRT14, KRT16, KRT2, KRT5, KRT6B, KRT8, KRT9, LARS1, LMAN1, LMNA, LONP1, LRPPRC, MACF1, MAP3K5, MAPK9, MAVS, MCCC2, MCM4, MCM6, MCM7, MID1, MMS19, MON2, MSH2, MSH6, MTHFD1, MTOR, MX1, MYH10, MYH9, MYO6, MYOF, NAMPT, NCAPD2, NCAPG, NCKAP1, NCLN, NEK9, NES, NIBAN2, NNT, NPEPPS, NSF, NT5DC2, NUCB1, NUCB2, NUP107, NUP133, NUP155, NUP160, NUP205, NUP85, NUP93, NUP98, OAS3, OGDH, OPA1, OSBPL3, OSBPL6, P3H1, P4HA2, P4HB, PABPC1, PANK4, PARP10, PARP14, PDCD6IP, PDE4DIP, PDIA6, PDS5A, PDXK, PFKL, PFKP, PHB2, PHGDH, PI4KA, PKM, PLAA, PLEC, PLIN3, PLXNB2, PML, PNPLA6, POLD2, POLR2B, PPFIBP1, PPP2CB, PPP2R1A, PPP2R2A, PPP2R2D, PPP2R3A, PPP6R3, PRDX1, PRDX4, PRKAA1, PRKAR1A, PRKDC, PRMT5, PRPF8, PSMC1, PSMC2, PSMC3, PSMC4, PSMC5, PSMD1, PSMD11, PSMD12, PSMD2, PSMD3, PSMD5, PTBP1, PTPN1, PYGB, RAB3GAP1, RAB3GAP2, RABGAP1, RAI14, RAN, RANBP2, RANBP9, RANGAP1, RAP1GDS1, RARS1, RCN2, RIC8A, RNF14, RNH1, RO60, RPN1, RPN2, RPS2, RPS3, RPS4X, RPS6KA3, RTN4, RUVBL1, RUVBL2, SART3, SEC16A, SEC23A, SEC23B, SEC24B, SEC31A, SERPINH1, SF3B1, SF3B3, SFXN1, SHCBP1, SKIC2, SKIC3, SLC25A3, SLC25A5, SLC25A6, SLC3A2, SMC1A, SMC2, SMC3, SMC4, SNRNP200, SNTB2, SNX4, SNX8, SPTAN1, SPTBN1, SQLE, SQSTM1, SRM, SRP54, SRP68, SRP72, SRPRA, SRPRB, STAT1, STAT3, STK24, STXBP3, SYMPK, TAP1, TBC1D5, TBCD, TBL1XR1, TCP1, TFRC, THBS1, THUMPD3, TLN1, TMEM165, TMPO, TMX3, TNPO1, TNPO2, TNPO3, TNS3, TPM3, TPM4, TRIO, TUBA1C, TUBA4A, TUBA8, TUBB, TUBB4A, TUBB6, TXNRD1, UBA7, UBASH3B, UBR4, UGDH, UMPS, UNC45A, UQCRC1, USO1, USP24, USP47, USP9X, UTRN, VARS1, VAV2, VCP, VDAC1, VDAC2, VDAC3, VIM, VPS11, VPS16, VPS18, VPS33A, VPS4B, VSNL1, XAB2, XPO1, XPO4, XPO5, XPO7, XPOT, YARS1, YBX1, YBX3, YWHAQ, ZW10
Column: vdab152_suppl_supplementary_table_s1.xlsx-Sheet1-Unnamed_1
Caption: mass spectrometry analysis. We found 469 proteins that were captured on the immobilized Vacq1 (**Supplementary Table 1**)  Click here for additional data file

Paper: PMC8577523
